Paper: PMC12044007
Source: Rummagene, which extracts columns of genes from supplementary tables. Genes are given as human symbols even where the study used another organism, and not in the table's order.

Column: 41467_2025_Article_59109.nxml-Table_3-Motif
Genes (11): ELF1, ELF2, ELF3, ELF5, FOS, FOSB, FOSL1, FOSL2, JUN, JUNB, JUND

Column: 41467_2025_59109_MOESM1_ESM.pdf-1-FOSB
Genes (17): ATF6, BACH1, BACH2, FOS, FOSL2, HES5, HES7, HEY1, HEY2, JUN, JUNB, MAFK, MBD2, NFE2, PAX2, THAP1, ZFX
